Paper: PMC5494967
Gene lists read by software from the paper's tables and supplementary files (Rummagene). Names were converted to human gene symbols, whatever the organism studied; row order is not kept.

Column: v1.xml-Table_2-Uniprot_code
Genes (16): MYOM1, FHL3, PRG3, SGCG, FBLN2, MYH14, ECM1, ITIH1, DAG1, FYCO1, CCDC6, HABP2, ZYX, MFGE8, VWA1, ABI3BP
